Paper: PMC4947858
Gene lists read by software from the paper's tables and supplementary files (Rummagene). Names were converted to human gene symbols, whatever the organism studied; row order is not kept.

Column: MGG3-4-392-s001.xlsx-Sheet1-GENE
Caption: Table S1. Spreadsheet of genes, conditions, and articles included in this analysis  Click here for additional data file
Genes (426): EMP2, SERPINB7, LIPE, SLC6A17, DVL1, FAM111A, COL27A1, BRF1, SCN11A, LYRM4, PGM3, NLRC4, SLC17A9, MICU1, SOS2, PHC1, CTCF, ERLIN2, SLC26A8, LARS2, SPEG, STX1B, RNF216, SLC39A5, TTC7A, TXNL4A, CSPP1, FBXO31, CERT1, TNFRSF4, ADGRG6, MID2, MCM9, UNC45B, EPS8, SNX14, KIZ, COPA, ACD, ELAC2, COA3, GMPPB, GPX4, TRMT10A, APPL1, KIAA0586, HNRNPDL, FAT4, CCDC88C, SLITRK6, TSR2, PLS3, TMEM98, DDX3X, TMEM240, CEP83, AMBN, CYC1, KLHL41, EDN1, MFAP5, NARS2, KAT6A, AGBL1, WWOX, DYNC2I2, PGAP3, TNNI3K, RIGI, ZMYND15, CTNNA3, CARD11, ERCC6L2, KATNB1, TBC1D4, FGF5, DNAJC3, FMN2, KPTN, TUBA4A, SLC7A14, CRYGB, MAP3K6, COL4A6, CACNA1B, PAX5, PHYKPL, IFT172, TBX18, BHLHA9, KCNJ6, TRIM2, RIPOR2, CKAP2L, IL17RD, ADCY6, ISCA2, STAG3, TRNT1, IPMK, ADCY1, SFXN4, ITPR2, NEK2, YAP1, IBA57, PARN, PURA, TFG, UFSP2, ELOVL5, PRLR, STARD7, ZNF408, RDH11, SIK1, BCL10, MKRN3, ZBTB18, MFSD2A, DCPS, ELMOD3, CTPS1, REEP2, STING1, IARS2, NR2F2, P4HB, CHAMP1, TUBB4A, SLC35A2, EXOSC8, CAD, VPS53, GPT2, TRMT5, DMXL2, TUBG1, XRCC4, POC1B, ABCA5, B3GALNT2, LIPT1, EDNRA, ADA2, TEX11, GPR101, SALL2, ITGB6, ENTPD1, EOGT, MARS2, DOCK2, SYT2, NGLY1, CENPE, KIF4A, MALT1, KCNH1, HCN1, PRKG1, IMPG1, UQCC2, PRKACA, HFM1, THOC2, BCAP31, TARS2, IGSF3, TUBGCP4, NADK2, HMGB3, POGLUT1, FAM111B, MAB21L2, CREB3L1, SASS6, CWF19L1, ANKS6, JAGN1, IFT54, DCAF8, BCL11A, CCNO, FBXO38, CERS3, SLC9A1, SMARCE1, ERBB4, DNAAF4, PIEZO2, COA8, LYRM7, CEP120, PCYT1A, HNRNPA2B1, PCNA, SLC12A5, SBF1, HABP2, DDX59, EIF2AK4, CENPF, GNA11, SETD5, LAMB1, RIT1, RSPH3, MYO18B, ODAD3, AMPD2, CLPP, CDK6, RIPPLY2, SSR4, ZSWIM6, C2CD3, POT1, ZBTB20, ADNP, TAF4B, SNAP25, KIF1C, PRPF4, TRAPPC11, PMVK, IRF7, NDUFB11, RPS28, CCND2, HNRNPA1, KCNK3, XPR1, DRAM2, TBC1D7, POMK, RSPH1, PLK4, POGZ, SZT2, DYNC2I1, PAX1, COQ4, ATF6, ASPH, GNB4, BMS1, PIK3CD, NT5C2, LAMA1, GSC, MAGEL2, VARS2, DNAJC13, PNPLA8, CRB2, SOX11, UBE2T, MAP3K14, KCNC1, GDF2, GUCY1A1, IL21R, MTOR, ODAD2, TRAP1, CLIC5, CRYBA2, IGF2, AHDC1, LONP1, PET100, RORC, CERS1, TNC, KANK2, ARL6IP1, HNRNPK, ATP5F1A, EHHADH, RAB28, WNT1, SPRY4, CASQ1, CRIPT, DNAH1, NALCN, ZP1, ARNT2, TUB, LRPAP1, PRIMPOL, PTPRF, CLPB, DLL4, POLR1A, B3GALT6, PDE3A, PTDSS1, LINS1, CNTN2, COL12A1, PTRH2, GRXCR2, PRKACG, MPDZ, COASY, UQCC3, ZIC1, IKBKB, SLC38A8, BBIP1, ARMC5, DYRK1B, NR2F1, ARL2BP, POFUT1, PIGW, HPCA, KCNA2, FBXL4, ARHGDIA, DNAL4, PPP2R1A, DEPDC5, OSBPL2, GAL, CLP1, ECHS1, NEXMIF, PI4KA, DOCK7, FEZF1, IL17RC, RPS29, KIF14, GRHL3, COL25A1, DNMT3A, FDPS, PDE6D, ATL3, TNPO3, DNM1, FGF16, SLC41A1, CHCHD10, MCM8, DCHS1, TRPC3, ACTN1, PGAP2, STT3A, NFKB2, DUSP6, SLC13A5, PYCR2, COX20, DCDC2, RARB, NTHL1, XYLT1, PRDM16, HCFC1, TRAF3IP2, CAST, KCTD17, DSE, RASGRP2, MMP19, ADAM10, GTPBP3, IRF3, ZBTB42, LZTR1, ASNS, PAM16, NECAP1, COQ8B, TTLL5, CNTNAP1, DRC2, NANOS1, TUBB2A, CTLA4, EDC3, WDR73, KIF2A, GMPPA, PPP2R5D, FGF17, GNAO1, TBC1D20, PGAP1, RNASEH1, COX6A1, IFIH1, TGDS, CPT1C, FLRT3, ATP6V1B2, STT3B, PRDM12, DSTYK, ETV6, EIF4A3, SLC35A3, METTL23, ANLN, KLHL40, LSS, GFI1B, IFT27, ZMYND11, GRID2, NFKB1, ZMYND10, SLC25A46, AP1S3, VPS45, ITGA8, ERMARD, RNF125, CA5A, RPSA, AFF4
